Paper: PMC7466450
Gene lists read by software from the paper's tables and supplementary files (Rummagene). Names were converted to human gene symbols, whatever the organism studied; row order is not kept.

Column: Data_Sheet_1.docx-1-Gene_Symbol; Data_Sheet_1.docx-1-Ensemble_ID
Caption: of the patients in these three datasets were also obtained and are shown in **Supplementary Table 1**  Click here for additional data file
Genes (9): EIF4EBP1, DLC1, SPNS1, ULK2, TM9SF1, WDR45B, ARNT, ATG14, GABARAPL1
